Source: Rummagene, which extracts columns of genes from supplementary tables. Genes are given as human symbols even where the study used another organism, and not in the table's order.

Genes (341): A4GALT, AASS, ABCA12, ABCB1, ACTA2, ADAT3, ADGRF1, ADGRL2, AHR, AJUBA, AKAP19, AKT1, ALDH1A1, ALDH3B1, ANGPTL2, ANKRD1, ANKS1B, ANTXR1, AP1M2, AP2B1, ARAP2, ARAP3, ARHGAP31, ARRDC4, B3GALT1, B4GALT4, BAG1, BARX2, BDNF, BMAL2, BNC2, BRF1, C19orf33, C1orf21, CA5B, CADPS2, CALCB, CALCRL, CALHM6, CAV2, CAVIN3, CCDC51, CCDC69, CCM2, CCNA1, CD9, CDH16, CDK17, CECR2, CENPV, CEP85L, CHRNA3, CIBAR1, CLMP, CLTB, CNPY2, CNTN1, CP, CRACDL, CRYBG3, CXCR4, CYB5A, CYBA, CYP1A1, DAAM2, DACH1, DDIT4L, DDRGK1, DHX32, DHX40, DLGAP1, DMKN, DPYD, DPYSL5, DSEL, EDA, EDIL3, EFEMP1, EFR3B, EHD1, EHF, ELOB, EMP2, ENC1, EPAS1, EPB41L4A, EPB41L5, EPHA6, EPS8, ETHE1, F11R, FAM110B, FAM171B, FAM181B, FAM184A, FAM89A, FAT1, FAXC, FBN1, FBXO32, FGF18, FHL1, FILIP1, FLRT2, FOXB1, FOXF2, FSTL1, FXYD2, FZD4, GALNT12, GALNT14, GALNT7, GASK1A, GHR, GJC1, GLRB, GNAL, GPRIN3, GPX1, GRB10, GREB1L, HECTD1, HOXB6, HYDIN, ICAM2, IGF2BP1, IGFBP2, IGSF3, IMPA2, INAVA, IRAK1, IRF6, ITGA2, ITGB3, ITPK1, KAZN, KCP, KIAA0513, KIF5C, KLF5, KLHL29, LAD1, LAMB2, LBH, LCA5, LETM2, LIN7A, LIPG, LMNA, LRRK2, LURAP1L, LYNX1, MAN2A1, MAP7D2, MARCKS, MARVELD2, MBOAT1, MBP, MEIS2, MGLL, MID2, MISP, MMD, MME, MOK, MOXD1, MPP2, MPP7, MRAP2, MVP, MYCBP2, MYO10, MYO1D, MYRIP, NALF2, NCOA7, NETO2, NF1, NFKBIZ, NIBAN2, NKD1, NLK, NOS1, NPEPPS, NSG1, NTS, NUBP2, NUDT11, OAS3, ODAD2, OIT3, OPRK1, OTUD3, P2RY1, P3H2, PADI1, PAPPA, PAPSS2, PARM1, PCDHGC4, PDE4B, PDE4D, PDE9A, PDGFA, PDGFRL, PERP, PHF19, PKDCC, PKP3, PLAU, PLEKHH2, PLEKHO1, PLXNA2, PMP22, POPDC3, PPARGC1A, PPP2R2C, PRKD1, PROSER2, PRR5L, PRUNE2, PSD3, PTH1R, PTPRD, RAB15, RASSF8, RDH10, RELL2, RHOBTB3, RHOD, RHOF, RHOT1, RIMKLA, RIMS4, RIPK4, RNF182, RNF217, RNF31, RNLS, RRP9, RTN4RL1, S100A16, S100A4, S100A6, SCD5, SCRIB, SEL1L3, SEMA4G, SESN3, SETBP1, SFN, SFRP1, SGK1, SH3BGRL2, SHISA3, SIRPA, SIVA1, SLC16A2, SLC1A3, SLC25A29, SLC2A4RG, SLC35F3, SLC3A2, SLC43A2, SLC47A1, SLC6A15, SLC6A17, SLC7A2, SLC7A7, SLC7A8, SLFN5, SLPI, SLX9, SMOX, SNAP91, SNTB1, SPON1, SRRM3, ST6GALNAC3, ST8SIA4, STC1, STEAP2, STK32B, STOX2, STXBP4, SUSD4, SYNPO2, TAOK1, TAPBPL, TCAF1, TESC, TGM2, TINAGL1, TJP2, TMEM139, TMEM171, TMEM178B, TMEM243, TMEM45B, TMEM47, TMEM52B, TMEM98, TMOD2, TMPRSS4, TMTC1, TMTC2, TMUB1, TNNC1, TOM1L1, TRIB3, TRIM29, TRIM6, TRIP6, TTC7A, TTC9, TTLL12, TUB, TUBB2B, TXNIP, UBE2G1, USH1C, USP32, VCAN, VPS13A, VWDE, VWF, WARS1, WASF3, WDR20, WNT2B, WNT7A, YIF1A, ZDBF2, ZDHHC14, ZFP3, ZIC2, ZNF287, ZNF395, ZNF516, ZNF648, ZNF704
Column: oncotarget-11-1051-s002.xlsx-20180504_table_expression_LnCap-Supplementary_Table_3_Differentialy_regulated_genes

Paper: PMC7105160
